Paper: PMC6739376
Gene lists read by software from the paper's tables and supplementary files (Rummagene). Names were converted to human gene symbols, whatever the organism studied; row order is not kept.

Column: 41467_2019_12124_MOESM6_ESM.xlsx-Supplementary_Fig_16-Unnamed_3; 41467_2019_12124_MOESM6_ESM.xlsx-Supplementary_Fig_16-Unnamed_9; 41467_2019_12124_MOESM6_ESM.xlsx-Supplementary_Fig_19-Unnamed_3; 41467_2019_12124_MOESM6_ESM.xlsx-Supplementary_Fig_19-Unnamed_7
Caption: The accession number for microarray data presented in Supplementary Table 8 is GSE1**2**  Source Data
Genes (5): DLD, DLST, MDH1, MDH2, OGDH
